Paper: PMC12816654
Gene lists read by software from the paper's tables and supplementary files (Rummagene). Names were converted to human gene symbols, whatever the organism studied; row order is not kept.

Column: 41698_2025_Article_1232.nxml-Table_2-Gene
Genes (13): ALOX5, CDKN2A, EFEMP1, HIC1, HOXB5, KCNH2, PRDM14, PTPRN2, SCGB3A1, SOX11, TCAF1, TMEM106A, WFDC2

Column: 41698_2025_1232_MOESM2_ESM.xlsx-S2_-_Target_Regions-Unnamed_1
Genes (339): ACAA2, ACTG1, ADAMTS12, ADCY4, AKAP19, AKR1B1, ALDH16A1, ALDH1L1, ALKAL1, ALOX5, AMOTL2, ANK1, ANXA2, AOX1, APC, AR, ARHGAP22, ARHGAP26, ARMC5, ASCL1, ASH1L, ATM, ATXN7L1, AURKA, BCAT1, BTN1A1, C1orf159, CACNA1G, CALCA, CAMSAP1, CARTPT, CBLN4, CCDC134, CCDC181, CCND1, CCND2, CD38, CD44, CDH1, CDH13, CDH2, CDH23, CDK13, CDKN2A, CDPF1, CEACAM5, CHCHD6, CHGA, CHGB, CHST11, CLEC2L, CLIP4, CLMP, CLN8, CNOT9, COL6A2, COL9A2, CPLX2, CPXM1, CRACR2A, CRIP3, CRYBG1, CXCL14, CYB5R2, CYBA, CYLD, CYP11A1, DAPK1, DCDC2C, DCUN1D2, DDX24, DLL3, DNMT1, DOCK2, DPP6, DPYS, ECSIT, EDNRB, EFEMP1, EFS, EGFLAM, EIF3D, ENO2, EPHA2, EPHX3, EPS8L2, ERCC1, ERG, ERN1, EVC2, EYA4, EZH2, FAIM2, FBLN5, FBXO30, FBXO5, FCRLB, FES, FEZF2, FGF9, FLI1, FLNC, FLT4, FOS, FOXA1, FOXA2, FOXP1, FOXP2, FOXP3, FOXP4, FOXRED1, FRMPD3, FRZB, FYN, GAD1, GADD45A, GAK, GATA3, GATM, GDAP1L1, GDF2, GFRA1, GFRA2, GJC2, GLI2, GNAS, GNL3, GPR20, GPR62, GPRC5A, GPRC5C, GSC, GSTM2, GSTP1, GSX2, GTF2A1, H2AX, HAPLN3, HBQ1, HEMK1, HFE, HGFAC, HIC1, HIF3A, HLF, HMCES, HOXA11, HOXA7, HOXA9, HOXB5, HOXC4, HOXD10, HOXD3, HOXD4, HOXD8, HOXD9, HS3ST3B1, HS6ST1, HSPA2, HSPB1, ID4, IGFBP3, IGFBP7, IGFBPL1, IGLON5, IL17RD, INSM1, KAT2A, KAZN, KCNB2, KCNG2, KCNH2, KCNK9, KCNMA1, KDM2A, KDM8, KEAP1, KIFC2, KLF8, KLK10, KLK13, KLK2, KLK3, KLK4, KRTAP19-8, LGALS7, LGALS7B, LPCAT1, LRP5, LRRC3B, LRRFIP1, LSM3, LTBP3, MAL, MAP1B, MGMT, MOB3B, MOCS2, MOXD1, MTSS1, MTSS2, MUC6, MYCN, NCAM1, NCR3LG1, NDRG4, NDUFV3, NELL1, NEUROG3, NFIC, NFKBIE, NHS, NODAL, NPBWR1, NPEPPS, NPFFR1, NPY, NR2E1, NRROS, NTF4, ONECUT2, PACSIN3, PAX5, PCDH7, PCDHB15, PCGF3, PDE1C, PDE4D, PDLIM4, PEG10, PENK, PGLYRP2, PITX2, PITX3, PKN3, PLA2R1, PLAG1, PLCL2, PNPLA6, PODXL, POLR2F, POU3F2, PPIA, PPIE, PRDM14, PRKCB, PRKRA, PROS1, PSAT1, PSCA, PTEN, PTGER4, PTGS2, PTK2, PTPRN2, PYCARD, QRFP, QRICH2, RAB11B, RAB40B, RARB, RARRES1, RASGRF1, RASSF1, RASSF2, RASSF5, RB1, REST, RFC1, RHBDF1, RHCG, RND2, RPA3, RUNX3, SALL3, SCG3, SCGB3A1, SDF4, SFN, SFR1, SFRP2, SGIP1, SHF, SIX6, SLC12A6, SLC16A5, SLC25A22, SLC25A31, SLC25A39, SLC25A47, SLIT2, SOX11, SOX17, SOX2, SPATA6, SPDEF, SRR, SRRM4, STARD10, STEAP1, SUN3, SUSD4, SYP, TACC2, TAMALIN, TBX20, TCAF1, TERF1, TFRC, TIMP3, TMEM106A, TMLHE, TMPRSS2, TNFRSF12A, TOLLIP, TOPAZ1, TP53, TPPP2, TSNARE1, TTBK1, TTC39C, TXNDC5, UBE2D1, UBE2E2, UNC79, USPL1, VHL, VSTM2B, VWC2, WDR4, WDR81, WFDC2, WIF1, WNT7A, ZBTB16, ZIC4, ZNF276, ZNF660, ZSCAN25

Column: 41698_2025_1232_MOESM2_ESM.xlsx-S7_-_MHL_ctDNA_correlation-Unnamed_1
Genes (218): ADAMTS12, ADCY4, AKAP19, AKR1B1, ALDH1L1, ALOX5, AMOTL2, ANK1, ANXA2, AOX1, APC, ATXN7L1, BCAT1, BTN1A1, CACNA1G, CALCA, CAMSAP1, CBLN4, CCDC134, CCDC181, CCND1, CCND2, CD38, CD44, CDH1, CDH2, CDH23, CDKN2A, CHST11, CLEC2L, CLIP4, CLMP, COL9A2, CPLX2, CPXM1, CRACR2A, CRIP3, CRYBG1, CXCL14, CYB5R2, CYBA, CYP11A1, DAPK1, DCUN1D2, DNMT1, DOCK2, DPP6, DPYS, EDNRB, EFEMP1, EFS, EGFLAM, EPHX3, EPS8L2, ERCC1, ERG, ERN1, EVC2, EYA4, EZH2, FAIM2, FBLN5, FBXO30, FCRLB, FES, FEZF2, FGF9, FLI1, FLNC, FLT4, FOXA1, FOXA2, FOXP3, FOXP4, FRMPD3, FRZB, GAD1, GATA3, GATM, GFRA1, GFRA2, GPR20, GPR62, GPRC5A, GPRC5C, GSC, GSTM2, GSTP1, GSX2, HAPLN3, HEMK1, HIC1, HIF3A, HLF, HOXA11, HOXA7, HOXA9, HOXB5, HOXC4, HOXD10, HOXD3, HOXD4, HOXD8, HOXD9, HS3ST3B1, HS6ST1, HSPA2, HSPB1, IGFBP3, IGFBP7, IL17RD, INSM1, KCNB2, KCNH2, KCNK9, KCNMA1, KDM2A, KIFC2, KLF8, KLK10, KLK13, KLK2, KLK4, KRTAP19-8, LGALS7, LGALS7B, LRRC3B, LTBP3, MAL, MAP1B, MOB3B, MOXD1, MTSS1, MTSS2, MYCN, NCAM1, NCR3LG1, NDRG4, NELL1, NEUROG3, NHS, NODAL, NPBWR1, NPFFR1, NPY, NR2E1, NTF4, ONECUT2, PACSIN3, PAX5, PDE1C, PDE4D, PDLIM4, PEG10, PENK, PGLYRP2, PITX2, PITX3, PKN3, PLCL2, PODXL, POLR2F, POU3F2, PPIE, PRDM14, PRKCB, PRKRA, PSCA, PTGER4, PTGS2, PTPRN2, PYCARD, QRFP, RARRES1, RASGRF1, RASSF1, RASSF2, RASSF5, RHCG, RND2, RUNX3, SCG3, SCGB3A1, SFN, SFRP2, SGIP1, SHF, SIX6, SLC16A5, SLC25A39, SOX11, SOX17, SPATA6, SPDEF, STEAP1, SUN3, SUSD4, TACC2, TAMALIN, TBX20, TCAF1, TERF1, TMEM106A, TMLHE, TNFRSF12A, TP53, TPPP2, TSNARE1, TTBK1, VHL, VSTM2B, VWC2, WFDC2, WIF1, WNT7A, ZBTB16, ZIC4, ZNF660
